Paper: PMC6892739
Gene lists read by software from the paper's tables and supplementary files (Rummagene). Names were converted to human gene symbols, whatever the organism studied; row order is not kept.

Column: 41436_2019_566_MOESM2_ESM.xlsx-Sheet1-Gene
Caption: molecularly and are suitable for analysis by exome sequencing. In total, the cohort covers **1**  SupplementaryTable 1
Genes (114): SMARCA2, SMARCA4, FBN1, BRAF, KMT2A, PAH, EFTUD2, PORCN, TWIST1, DHCR7, PAX3, IDS, FGFR3, NBN, LMNA, GNAI3, FGD1, NIPBL, DVL3, LIG4, DDX3X, TRPS1, KIF7, SMARCE1, ZEB2, PYCR1, KCNK9, TWIST2, NFIX, ATRX, CHD4, PTPN11, CREBBP, PIK3R1, EHMT1, CDKN1C, TCOF1, SOST, CBL, CPAP, GLI3, LRP2, PIGV, GNPTAB, ANKH, TBL1XR1, ARID1B, CHD7, PGAP3, EDN1, IDUA, GJA1, POLR1D, KRAS, ERCC6, RAI1, MECP2, PIGG, TBX1, COL11A2, NF1, NOTCH2, MITF, SMC1A, SRCAP, RAF1, TCF4, HRAS, PGAP2, NSD1, RPS6KA3, EDA, RAD21, HPSE2, RECQL4, KMT2D, HDAC8, COL11A1, COL2A1, RIT1, TXNL4A, BBS2, FMR1, HSPG2, TFAP2A, ASXL1, NOTCH3, CHST3, SETBP1, VPS13B, ARID1A, ORC1, JAG1, MASP1, FGFR2, PHF6, ASPM, SPECC1L, PIGO, RUNX2, BBS1, FLNB, ACTG1, ANKRD11, ALDH18A1, SMARCB1, FLNA, ANTXR1, KAT6B, EP300, SOS1, ACTB, EFNB1, TGFBR2
